Gene lists read by software from the paper's tables and supplementary files (Rummagene). Names were converted to human gene symbols, whatever the organism studied; row order is not kept.

Genes (10): FANCF, PDCD1, CTLA4, NCOR2, PCSK9, EGFR, ERF, EPHA8, PPP1R12C, DPM2
Column: 41467_2022_28771_MOESM5_ESM.xlsx-FIgure_1-a

Paper: PMC8948305
